Paper: PMC5984788
Gene lists read by software from the paper's tables and supplementary files (Rummagene). Names were converted to human gene symbols, whatever the organism studied; row order is not kept.

Column: 13024_2018_Article_263.nxml--Target
Caption: combination with the universal reverse primer (unimiR). All primer sequences are given in Table **1**  Primers used in the studyGAPDHNEAT1 totalNEAT1_2TDP-43IL8ADARB2Alu RNADICERDROSHAADAR1AGO2FUSCHOPCXCL10IFNB1IFNA1IFNA2MALAT1IFIH1CYCSSTAT1MYD88Pri-miR-17–92Pri-miR-15amiR-18amiR-92amiR-106a
Genes (17): ADAR, ADARB2, AGO2, CXCL10, CXCL8, CYCS, DDIT3, DROSHA, FUS, GAPDH, IFIH1, IFNA1, IFNA2, IFNB1, MYD88, STAT1, TARDBP
